Paper: PMC10104777 (part 2 of 2)
Gene lists read by software from the paper's tables and supplementary files (Rummagene). Names were converted to human gene symbols, whatever the organism studied; row order is not kept.

Column: 41417_2022_577_MOESM1_ESM.xls-GreenYellow_IS-TCGA_HNSCC_WGCNA-GreenYellow_IS
Caption: where high expression of genes was associated with decreased 5-year survival (DS) (Supplementary File **1**)  Supplementary File 1
Genes (141): A2ML1, ABLIM1, ACP3, ADGRF1, ADH7, ALDH3A1, ANKRD22, ANXA9, ARHGAP27, ARHGEF10L, ATG9B, ATP10B, ATP13A4, BICDL2, BNIPL, BSPRY, C15orf62, CALML5, CD177, CDH26, CEACAM1, CEACAM5, CEACAM6, CEACAM7, CLCA4, CNFN, CRB3, CSTA, CXCL17, CYP2C18, CYP2C19, CYP2C9, CYP2E1, CYP4F12, DEFB1, DKK4, DUOX2, DUOXA2, DYNAP, ELF3, ELF5, ERBB3, EXPH5, FAM3D, FUT2, FUT3, FUT6, GBP6, GDPD3, GGT6, GLTP, GNRHR, GRHL3, HES5, HLF, HOOK1, HPGD, HTR3A, IKZF2, IL19, IL36A, ILDR1, KAZN, KLF4, KRT13, KRT24, KRT33A, KRT78, KRT80, LIPH, LNX1, LYPD2, MAB21L4, MACC1, MAL2, MANSC1, MAP3K8, MUC15, MUC20, MUC4, MYO1H, MYO5B, NBEAL2, NCCRP1, OCLN, P2RY1, PCP4L1, PGCKA1, PHTF1, PITX1, PLA2G3, PLBD1, PLEKHA7, POF1B, PPFIBP2, PRSS27, PSCA, RAB11FIP1, RAPGEFL1, RBBP8NL, RBM47, RELCH, RHBDL2, RHCG, SACK1E, SCNN1A, SCNN1B, SCNN1D, SCNN1G, SDCBP2, SDR16C5, SERPINB12, SLC13A4, SLC26A9, SMPD3, SOWAHB, SPAG17, SPINK5, SPINK7, SPNS2, SPRR3, SPTSSB, ST6GALNAC1, STX19, SULT1B1, TEC, TEX101, TIAM1, TJP3, TMEM125, TMPRSS11A, TMPRSS11B, TMPRSS11D, TMPRSS11F, TMPRSS2, TMPRSS4, TPRG1, TTC9, USP6NL, VNN1, XKRX

Column: 41417_2022_577_MOESM1_ESM.xls-GreenYellow_DS-TCGA_HNSCC_WGCNA-GreenYellow_DS
Caption: where high expression of genes was associated with decreased 5-year survival (DS) (Supplementary File **1**)  Supplementary File 1
Genes (42): ABTB3, AHNAK2, ANXA5, CASP14, CDA, CHRNA9, CLCA2, CNGB1, COLGALT1, CPA4, DMKN, FABP5, FAM110C, FLRT3, FSTL3, GALNT6, GJB2, GJB6, GOLGA7B, IGFL1, IKBIP, KLK8, KRT14, KRT17, KRT75, MUCL1, NFASC, NIPAL4, PCDHGC5, PDLIM7, PLOD3, POFUT2, SACK1A, SLC39A13, SLC6A11, SOX15, SPTLC3, THSD1, TM4SF19, TUBA4A, USP2, XYLT2

Column: 41417_2022_577_MOESM1_ESM.xls-Grey_IS-TCGA_HNSCC_WGCNA-Grey_IS
Caption: where high expression of genes was associated with decreased 5-year survival (DS) (Supplementary File **1**)  Supplementary File 1
Genes (223): ACADSB, ACSS1, ADGRF3, AHI1, AKR1E2, AMY1A, ANKRD29, ASB9, ASH2L, ASTL, B3GALT4, BCO1, BEST2, BTBD18, C17orf107, C20orf202, CABLES1, CALML3, CARMIL3, CATSPERB, CCDC177, CCNI2, CDKN2A, CEACAM16, CELSR3, CFAP210, CHD3, CHFR, CLN8, CNKSR3, CPAMD8, CPLX3, CRACDL, CSRP2, CTSE, CYB561D1, CYP4A11, CYP4F8, DAPK2, DDHD2, DDX3Y, DMRTA2, DMTN, DNAJC27, DRGX, EIF1AY, EML5, EPB41L4A, EPHA10, ERMAP, ETNK1, FAM117B, FAM151A, FAM222A, FBXL16, FKBP6, FOXJ1, FRAT1, GDPGP1, GGA2, GIPC2, GLS2, GPHA2, GPR150, GPR62, GPRC5D, GPRIN2, GRAMD2B, H1-7, HAVCR1, HCAR1, HCAR3, HENMT1, HMX2, HSPA1L, IGSF9, IL17F, IL17RB, IL20RA, IL40, IMPG2, INKA2, ITGA2B, KANSL3, KCNE2, KCNH4, KCNS1, KDM5D, KIF13B, KLHL26, KLHL35, KLRG2, KRT32, LAMB4, LDHC, LIPE, LMO4, LONRF1, MAK, MANEAL, MASP1, MDH1B, MEIS1, MEIS2, MESP2, MORN3, MSGN1, MTMR7, MYCL, NDST3, NFIA, NFKBIZ, NHSL3, NOXO1, NRTN, NSD3, NUDT16, OGFRL1, OOEP, OR2A1, OSR2, PAX8, PAX9, PHETA2, PKD1, PKDREJ, PLPP5, POU4F1, PPFIA3, PRODH, PTGDR2, PTX4, RALGPS1, RASIP1, RFX1, RNF148, RPS28, RPS4Y1, RTKN2, SEMA4A, SERPINA9, SESN1, SFRP1, SGK1, SLC23A1, SLC26A1, SLC44A2, SLC46A2, SLC4A10, SLC51A, SLC9A8, SMIM14, SPATA18, SRARP, SRY, SSBP2, SSBP3, ST7L, STAR, STIM2, STK38, STK40, SUOX, SYNE4, SYT10, SYT2, TACR2, TAS2R4, TBC1D15, TBL1Y, TBX10, TBX6, TCEA3, TCP11, TEDDM1, TESK2, TEX15, THAP2, TM7SF3, TMEM63A, TMPRSS12, TMSB4Y, TRIOBP, TRPV5, TSC2, TUBA3D, UNK, UTS2B, UTY, UVSSA, VILL, WBP2NL, WDR19, ZBTB3, ZBTB5, ZFY, ZNF160, ZNF20, ZNF235, ZNF324B, ZNF396, ZNF441, ZNF443, ZNF490, ZNF500, ZNF502, ZNF512, ZNF527, ZNF547, ZNF554, ZNF564, ZNF565, ZNF577, ZNF596, ZNF600, ZNF649, ZNF658, ZNF721, ZNF732, ZNF780A, ZNF799, ZSWIM3, ZYG11A

Column: 41417_2022_577_MOESM1_ESM.xls-Grey_DS-TCGA_HNSCC_WGCNA-Grey_DS
Caption: where high expression of genes was associated with decreased 5-year survival (DS) (Supplementary File **1**)  Supplementary File 1
Genes (224): ABCC3, ADA, ADCY1, ADRA1B, AGA, ALAS2, ALX4, ANKRD33, ANO1, APOB, APP, ASPHD2, BBS12, C8B, CACNG4, CALCA, CALCB, CAMK2N1, CBY2, CCDC122, CCDC169, CCL26, CCNA1, CCND1, CDH10, CDH3, CDX2, CFAP46, CFAP58, CGA, CGB7, CIBAR1, CIMIP2C, CLIP4, CSF2, CTNNAL1, DCBLD1, DCBLD2, DGKG, DHRS2, DISP2, DKK1, DMP1, DNAJC6, DUSP10, EDA, EFNB2, EGLN3, ELFN2, EN1, EPHB2, EXT1, EXT2, FADS3, FAM169A, FAM219A, FGA, FGB, FGG, FIGN, FKRP, FOLR3, FOXD1, FOXL2, FOXL2NB, FRMD5, FSCN3, FST, FURIN, FZD3, G6PD, GALNT14, GAS6, GATA2, GJB7, GLS, GOLGA6B, GPR68, H2BW2, H3C12, HDGFL1, HHIPL2, HOXC11, HOXC13, HOXC4, HOXC5, HOXC8, HOXD11, HTR3C, HTR7, IFT74, IL1RAPL1, IL1RAPL2, IL20, IL31RA, IL6, INHBC, INPP4B, INPPL1, INSC, IVNS1ABP, JAG2, KCNG2, KCNJ15, KIAA0040, KIF6, KLK2, KLK3, KNDC1, KNG1, KRTAP1-5, KRTAP10-2, L1CAM, L3HYPDH, LAMB3, LAMC2, LHX1, LMX1B, LRRC3, LRRN4, LRTM2, LYPD1, LYPD6B, MAG, MAGEA4, MAGEB3, MEPE, MGAM, MINPP1, NEFM, NETO2, NGF, NLRP5, NOX5, NR0B1, NSMAF, NSMCE3, OPN3, OR2W3, OR56B4, PCDHA10, PCDHB16, PCGF2, PCTP, PDE7A, PDK3, PDX1, PEX5L, PLAU, PLOD2, PLPPR3, POTEH, PPP1R14C, PROC, PRRG1, PSEN2, PSG4, PSG5, PTCHD4, PTGFRN, PTGR1, PTPRR, PTPRU, PXDC1, RAB17, RAB2B, RASL11B, RET, RFXAP, RTL1, SCARB1, SEMA3A, SFTPD, SHANK2, SIRPA, SLC16A3, SLC22A1, SLC22A15, SLC22A4, SLC29A1, SLC35F3, SLC39A11, SLCO1B1, SLCO1B3, SLITRK6, SMIM3, SNCA, SOCS3, SOX1, SPANXA2, SPANXC, SPATA17, SPATS1, SPECC1, SPTA1, ST3GAL4, STARD3NL, STXBP1, SUSD1, TAC1, TCEAL6, THBD, TINAGL1, TLCD5, TLL2, TMCC2, TMEM144, TMEM215, TMEM65, TMX4, TREM1, TRIM10, TTC7B, TXNRD1, ULBP2, UPK2, UPRT, VAX1, WNT7A, WT1, ZFP57, ZNF134, ZNF560, ZPLD1

Column: 41417_2022_577_MOESM1_ESM.xls-LightCyan_IS-TCGA_HNSCC_WGCNA-LightCyan_IS
Caption: where high expression of genes was associated with decreased 5-year survival (DS) (Supplementary File **1**)  Supplementary File 1
Genes (35): AGR2, AQP5, BCL2L15, BMP3, C9orf152, CCDC157, CCDC160, CCDC60, CCL28, CDHR3, CHST9, DNAI7, DRC3, ERN2, FAM216B, FOXA1, GPR12, LHFPL7, LRRC31, LTF, MSMB, MUC16, NWD1, NXPE4, RSPH4A, SCGB2A1, SLC13A2, SLC34A2, SLC44A4, SLC5A8, STATH, TF, TMC5, ZG16B, ZMYND10

Column: 41417_2022_577_MOESM1_ESM.xls-Magenta_IS-TCGA_HNSCC_WGCNA-Magenta_IS
Caption: where high expression of genes was associated with decreased 5-year survival (DS) (Supplementary File **1**)  Supplementary File 1
Genes (274): ACBD7, AGTPBP1, AJM1, AKAP17A, AMY2B, ANGEL2, ANKHD1, ANKLE1, ANKMY1, ANKRD28, APOBEC3B, ARHGEF33, ASF1B, ATXN7L2, B3GAT2, BRD8, C11orf42, C21orf58, C2CD5, C3orf62, C5, CASP2, CBFA2T2, CBX5, CC2D2B, CCDC146, CCDC150, CCDC18, CCDC191, CCDC30, CCHCR1, CCNE2, CDC42EP4, CDK3, CDKN1B, CDKN2C, CENPC, CENPU, CFAP119, CFAP44, CHAF1A, CNTD1, CREB3L4, CROCC, CSAD, CUZD1, CYB5R5, CYP2D6, D2HGDH, DCST2, DDX11, DDX25, DEPDC5, DGCR8, DHFR, DMC1, DNMT1, DONSON, DRC9, DUSP28, E2F2, E2F8, ELAC1, ERI1, ESCO2, EXO5, EXOG, EZH1, EZH2, FAM120C, FAM153A, FAM193B, FAM81A, FBF1, FGF17, FOXRED2, GBX1, GCNA, GEN1, GINS4, GIPR, GNRH1, GORAB, GPR137C, GRIN2C, GXYLT1, HAUS5, HMSD, HP1BP3, IFT122, IFT172, ING3, ING5, INPP5B, INTS6L, JRK, KASH5, KCNIP2, KDM2B, KIAA0513, KIAA1328, KIF24, KNTC1, LCNL1, LEAP2, LIG1, LIN54, LRIT3, LRRC37A2, MACIR, MAJIN, MAMDC4, MCM5, MCMDC2, MCPH1, MDM2, MDM4, METTL4, MROH7, MTMR1, MTMR4, MYO15B, MZF1, NCOA5, NKTR, NLRP9, ONECUT2, OTUD3, PAN2, PASK, PAXBP1, PBX4, PCM1, PCP2, PDIK1L, PIDD1, PLA2G6, PLGLB2, PLXNB1, POLE, POLH, POU5F1, PPM1D, PPP1R3E, PRDM15, PRICKLE4, PRPS2, PSPC1, PWWP2A, QRICH2, RAD9B, RAF1, RASSF1, RBBP4, RBBP9, RBMXL1, RIBC2, RIPPLY3, RNF207, RPA2, RSKR, S100PBP, SANBR, SAPCD1, SAXO6, SCAI, SEC31B, SERINC4, SFI1, SFMBT1, SFXN2, SGSM2, SHCBP1L, SLF1, SLFN13, SLFNL1, SLX4, SMARCC2, SMC1B, SMC5, SOFU1, SP9, SPDYE1, SPDYE5, SPDYE6, SPDYE8, SPTBN5, SREK1, SRRM5, SUGP2, SYCE2, SYCP2, SYNGR3, TADA2A, TAF7L, TBC1D8, TCEANC2, THAP9, TIA1, TIFA, TIMELESS, TLX2, TLX3, TMPO, TMX3, TNFRSF25, TRIM35, TRIM66, TRIM74, TRPV1, TSSK3, TTC13, TTC21A, TTLL3, TULP3, TXLNA, UBP1, UBXN11, UGT2B28, USP1, USP37, VAMP1, VEZF1, VRK2, WDR62, WDR76, WDR90, WDR97, WEE1, WFIKKN1, XPO7, XRCC1, XYLB, YBX2, ZBTB49, ZC3H4, ZDHHC23, ZFP62, ZFP69, ZFR2, ZNF10, ZNF141, ZNF157, ZNF169, ZNF180, ZNF224, ZNF248, ZNF266, ZNF326, ZNF367, ZNF397, ZNF44, ZNF45, ZNF473, ZNF514, ZNF541, ZNF557, ZNF559, ZNF589, ZNF594, ZNF605, ZNF620, ZNF662, ZNF684, ZNF700, ZNF740, ZNF75A, ZNF782, ZNF83, ZNF84, ZNF846, ZPBP2, ZSCAN30, ZSCAN9

Column: 41417_2022_577_MOESM1_ESM.xls-Magenta_DS-TCGA_HNSCC_WGCNA-Magenta_DS
Caption: where high expression of genes was associated with decreased 5-year survival (DS) (Supplementary File **1**)  Supplementary File 1
Genes (43): ADORA2B, ANLN, ANXA13, AURKA, BEAN1, C17orf75, CDKN3, CHAC2, CHRNA5, COPZ2, CSTF2, DIAPH3, ENDOD1, FABP4, FNDC4, FOXD2, G2E3, GADD45B, GJA1, HMGN4, HMMR, IGFL3, KIAA0930, KNSTRN, KPNA2, KPNB1, MTHFD2, NONO, OBSL1, PCDHGC3, PHYH, PLK1, POT1, PTPDC1, SPINDOC, TAF1A, TBX1, TEX19, TMEM150A, UBTD1, VRK1, VWA1, ZNF365

Column: 41417_2022_577_MOESM1_ESM.xls-Pink_IS-TCGA_HNSCC_WGCNA-Pink_IS
Caption: where high expression of genes was associated with decreased 5-year survival (DS) (Supplementary File **1**)  Supplementary File 1
Genes (120): ABHD17C, ADCY4, ADGRD2, ADH6, ALG6, AMY2A, ANAPC7, ANKRA2, APOLD1, AQP1, ARSH, BDH1, BICDL1, BRME1, BTG1, BTG3, C21orf91, C2orf15, CBR4, CC2D1A, CCDC125, CCM2L, CD164L2, CES3, CLEC3B, COL19A1, COX4I2, CSGALNACT1, CTC1, CUBN, DCLK2, DCST1, DLG3, EAF2, ECHDC2, EDNRB, EGFL6, EPHA3, EPHX2, EVA1C, FA2H, FAAH2, FAM162B, FAT4, FMOD, FOXD4, FRAT2, GPR143, GRAMD1C, GRAMD4, GRIA3, GUCY1A1, GUCY1B1, HOOK2, HTR1F, IKBKB, IL23A, IRX5, ITGA8, ITIH5, IZUMO4, KLB, LCN12, LRRC56, MAT2A, N4BP3, NMU, NOSTRIN, OGDHL, PAOX, PARD6B, PCBD2, PDE7B, PDGFRA, PGBD2, PHLPP1, PLEKHH3, PPP1R12B, PREX2, PRR15L, PTGFR, PTGR3, RAB26, RAMP2, RAVER2, RGS5, RMND5B, RNF144A, RNF145, RNPC3, RUFY3, SAMD10, SCYL3, SEPSECS, SERPINI2, SH2D4A, SLC18B1, SLC25A23, SLC25A41, SLC35F1, SNAP25, SPACA4, SREBF1, SYK, TC2N, TCF4, TCHP, TIGD3, TMEM80, TSPAN11, TTC39C, ULK3, VSTM4, ZNF33A, ZNF491, ZNF552, ZNF57, ZNF672, ZNF823, ZSCAN16

Column: 41417_2022_577_MOESM1_ESM.xls-Pink_DS-TCGA_HNSCC_WGCNA-Pink_DS
Caption: where high expression of genes was associated with decreased 5-year survival (DS) (Supplementary File **1**)  Supplementary File 1
Genes (448): ABCC12, ABRA, ACTA1, ACTC1, ACTG2, ACTN1, ACTN2, ACVR1, ADAMTS1, ADAMTS4, ADARB1, ADCY2, ADGRA1, ADIPOQ, ADPRHL1, ADRA1D, AGBL1, AGT, AKAP12, AKAP6, ALDH1B1, ALPK3, AMIGO2, AMPD2, ANKRD1, ANKRD2, ANO5, APBB2, APCDD1L, APOBEC2, ARHGAP29, ARHGAP36, ARL4C, ARMC9, ARMH4, ARPP21, ARSI, ART3, ARX, ASB10, ASB11, ASB15, ASB5, ASPNAT, ATP1B4, B3GALT1, BASP1, BEND6, BEST3, BGN, BIN1, BMP5, BOLL, C10orf71, C14orf180, C1QTNF6, C1orf105, C5orf46, CA3, CACNA1S, CACNB1, CACNG1, CACNG6, CALD1, CALU, CAMK2A, CAMK2B, CAP2, CASQ2, CAV3, CAVIN1, CAVIN4, CCBE1, CCIN, CD276, CDC42EP3, CDH13, CDH15, CDH2, CEP112, CERCAM, CFAP61, CFL2, CHGB, CHPF, CHPF2, CHRNA1, CHRND, CHRNG, CHST11, CHST15, CHSY1, CIDEC, CKM, CLSTN2, CLTCL1, CNIH3, CNN1, COBL, COL11A1, CORO2B, CORO6, COX6A2, CRTAP, CRYAB, CRYGN, CSGALNACT2, CSRP3, CTHRC1, CYB5R3, CYP19A1, CYTH3, DACT1, DDIT4L, DDN, DES, DKK3, DNAJB5, DNAJC12, DOK5, DTNA, DUSP29, DYSF, EEF1A2, EFEMP1, EFNB3, EGF, EID1, ELMOD1, ENC1, ENO3, ENPEP, EPDR1, EVA1A, EXTL1, FAM20C, FAM43B, FAP, FBXO40, FERMT2, FGF5, FGF9, FHL1, FHL3, FKBP14, FLNA, FLNC, FLRT2, FN1, FOXC2, FOXF2, FOXL1, FSD2, FZD2, GALNT2, GALNTL6, GDF1, GDPD5, GFPT2, GLIS2, GNA12, GPC6, GRB14, GRP, GSC, HECW1, HEYL, HHATL, HJV, HOXB9, HRC, HSPA12A, HSPB3, HSPB6, HSPB7, HTRA1, IBSP, IGFBP7, IGFN1, IL11, INHBA, INHBB, IP6K3, ITGA5, ITGB1, ITGB3, ITIH3, ITIH4, JPH2, KANK4, KBTBD13, KCND2, KCNF1, KCNMB4, KCNT1, KCTD17, KDELR3, KIF26B, KIF7, KLF17, KLHL30, KLHL31, KLHL38, KLHL40, KLHL41, L3MBTL3, LAMC1, LARP6, LBP, LDB3, LGALS1, LIF, LIMS3, LMOD2, LMOD3, LOXL2, LRRC14B, LRRC32, MAFA, MAP3K7CL, MAPT, MARVELD1, MATN3, MB21D2, MCHR1, MEDAG, MEIS3, MFAP2, MFAP5, MICAL2, MLIP, MLLT11, MME, MMP1, MMP10, MMP13, MMP14, MMP8, MN1, MSC, MSRB3, MSX2, MT1A, MUSTN1, MYADM, MYADML2, MYBPC2, MYBPH, MYF6, MYH1, MYH13, MYH2, MYH4, MYH7, MYH8, MYL1, MYL11, MYL2, MYL3, MYLK3, MYO18B, MYOD1, MYOG, MYOM2, MYOM3, MYOT, MYOZ1, MYOZ2, MYOZ3, MYPN, MYT1L, NCAM1, NCKAP5L, NEB, NEXN, NFE2L1, NID1, NMRK2, NNMT, NOG, NRAP, NRP1, NRP2, NT5C1A, NT5E, NTMT2, OAF, ODAPH, P2RX6, P4HA1, P4HA2, PAM, PAPPA, PARVA, PCDH9, PDGFB, PDGFC, PEAR1, PEBP4, PFKM, PHKG1, PHLDB1, PIP4P2, PITX2, PITX3, PKIG, PKNOX2, PLA2G5, PLIN1, PLIN2, PLN, PLOD1, PLPP7, PMEPA1, PODNL1, POGLUT2, POPDC3, PPDPFL, PPP1R27, PPP1R3A, PPP1R3C, PRKAG3, PRKCA, PRSS23, PRSS35, PRUNE2, PTK7, PTPRN, PTX3, PWWP3B, PYGM, RAB3IL1, RAPSN, RARA, RBFOX1, RBM24, RERGL, RFLNA, RFLNB, RGS3, RHOQ, RIPOR1, RNF152, ROS1, RPL3L, RTN2, RTN4RL2, S100A1, SAMD4A, SATB2, SBK2, SCARB2, SCG2, SCG5, SCN1B, SCN2B, SCN4A, SCN5A, SELENON, SEMA3C, SEMA6B, SERPINA5, SERPINE1, SERPINH1, SFRP2, SFXN3, SGCA, SGCB, SH3BGR, SHISA4, SLC16A2, SLC2A14, SLC2A3, SLC30A2, SLC36A2, SLC45A3, SLITRK4, SLN, SMPX, SMTNL2, SMYD1, SNAI1, SNAI2, SNX9, SORCS2, SPEG, SPOCD1, SPOCK1, SPON2, SPRED3, SPTB, SPX, SRPK3, SRPX, SRPX2, ST8SIA5, STAC, STAC3, STBD1, STC1, STK32B, SULF2, SYNPO, SYPL2, TAC4, TAGLN, TBC1D16, TBXA2R, TCAP, TENM2, TGFBI, THBS1, TIMP1, TIMP3, TIMP4, TLL1, TMEM233, TMEM263, TMOD1, TMT1B, TNC, TNFAIP6, TNNC1, TNNC2, TNNI1, TNNI2, TNNT1, TNNT3, TPM1, TPM2, TPST1, TRDN, TRIM55, TRIM63, TRIM9, TRPC1, TSHZ3, TTN, TTYH3, VAT1L, VEPH1, VGLL2, XIRP1, XIRP2, YIPF7, ZNF385B, ZNF474, ZNF697

Column: 41417_2022_577_MOESM1_ESM.xls-Immune_Suppression_Gene_List-Immune_Suppression_gene_list
Caption: where high expression of genes was associated with decreased 5-year survival (DS) (Supplementary File **1**)  Supplementary File 1
Genes (49): ARG1, BTLA, CD160, CD244, CD27, CD274, CD276, CD70, CTLA4, ENTPD1, FASLG, FOXP3, HAVCR2, ICOSLG, IDO1, IDO2, IGSF11, IL10, IL10RA, IL10RB, IL1A, IL1B, KLRG1, LAG3, LGALS9, NT5E, PDCD1, PDCD1LG2, TGFB1, TGFB2, TGFBR1, TGFBR2, TIGIT, TNFRSF12A, TNFRSF13B, TNFRSF13C, TNFRSF14, TNFRSF17, TNFRSF18, TNFRSF4, TNFRSF9, TNFSF10, TNFSF12, TNFSF13, TNFSF13B, TNFSF18, TNFSF4, TNFSF9, VTCN1
